Paper: PMC8391392
Source: Rummagene, which extracts columns of genes from supplementary tables. Genes are given as human symbols even where the study used another organism, and not in the table's order.

Column: biomolecules-11-01208.nxml--Biomarker
Caption: patients with lung cancer stages IIB and IIA (Table 8), and IIIA and IIB (**Table 9**)  The diagnostic efficiency of single biomarkers to distinguish patients with stage IIIA and IIB lung cancerSensitivityCEACYFRA 21-1NSEIL-6TNF-αSAA1CRPMMP-2MMP-9GLULACLDH
Genes (7): IL6 MMP9 ENO2 LCT CRP SAA1 MMP2
